Paper: PMC2989713
Source: Rummagene, which extracts columns of genes from supplementary tables. Genes are given as human symbols even where the study used another organism, and not in the table's order.

Column: HEPRT2010-429243.nxml--Target
Caption: were assessed in available samples at 8, 12, 24, and/or 48 weeks of therapy (**Table 2**)  TNFR1 Family Members' mRNA LevelsTNFR1TNFR2LTβRFASRCD30CD27NGFIL-2R for allCD3
Genes (7): CD27 FAS IL2RA LTA NGFR TNFRSF1A TNFRSF1B

Column: HEPRT2010-429243.nxml--Unnamed_0
Caption: were assessed in available samples at 8, 12, 24, and/or 48 weeks of therapy (**Table 2**)  TNFR1 Family Members' mRNA LevelsTNFR1TNFR2LTβRFASRCD30CD27NGFIL-2R for allCD3
Genes (6): CD27 LTA NGF TNFRSF1A TNFRSF1B TNFRSF8
